Gene lists read by software from the paper's tables and supplementary files (Rummagene). Names were converted to human gene symbols, whatever the organism studied; row order is not kept.

Genes (21): AKT1, AKT3, CCND2, CDK4, CDK6, CDKN1B, CDKN2C, CSMD1, EGFR, HMGA2, MDM2, MDM4, MET, MLLT10, NF1, PDGFRA, PIK3CA, PTEN, QKI, RB1, WWOX
Column: gb-2011-12-4-r41-S4.XLSX-Supplementary_Table_1-Unnamed_1; gb-2011-12-4-r41-S4.XLSX-GISTIC-Length_Threshold-Putative_Target
Caption: set using three different thresholding approaches (Figure 3; Supplementary Table S1 in Additional file **4**)  Additional file 4Supplementary Table S1: comparison of amplitude and length-based filtering of SCNAs. Supplementary Table 1 compares the GISTIC results obtained using low and high amplitude thresholds with those obtained using a focal length threshold on 178 GBM samples  Click here for file

Genes (14): AKT1, AKT3, CDK4, CDKN2C, EGFR, MDM2, MDM4, MET, PDGFRA, PIK3CA, PTEN, QKI, RB1, WWOX
Column: gb-2011-12-4-r41-S4.XLSX-GISTIC-Low_Amplitude_Threshold-Putative_Target

Genes (15): AKT3, CCND2, CDK4, CDK6, CDKN1C, CSMD1, EGFR, HMGA2, MDM2, MDM4, MET, PDGFRA, PTEN, QKI, RB1
Column: gb-2011-12-4-r41-S4.XLSX-GISTIC-High_Amplitude_Threshold-Putative_Target

Genes (9): CDKN1B, CDKN2A, CDKN2C, CSMD1, NF1, PRKN, PTEN, PTPRD, RB1
Column: gb-2011-12-4-r41-S6.XLS-Supplementary_Table_2-Supplementary_Table_2_Comparison_of_GeneGISTIC_and_Standard_GISTIC_Deletions_Analysis
Caption: more sensitive for genes subject to non-overlapping deletions (Supplementary Table S2 in Additional file **6**)  Additional file 6Supplementary Table S2: comparison of GeneGISTIC and standard GISTIC deletions analysis. Supplementary Table 2 compares the GISTIC results obtained using the standard GISTIC deletions analysis with those obtained using GeneGISTIC on 178 GBM sanples  Click here for file

Genes (8): CDKN1B, CDKN2C, CSMD1, NF1, PRKN, PTEN, PTPRD, RB1
Column: gb-2011-12-4-r41-S6.XLS-GeneGISTIC_deletion_peaks-Putative_Target

Genes (6): CDKN1B, CDKN2C, CSMD1, PRKN, PTEN, PTPRD
Column: gb-2011-12-4-r41-S6.XLS-Standard_GISTIC_deletion_peaks-Putative_Target

Genes (9): ATP23, CHAT, CNTNAP2, DYRK2, GNS, GRIP1, KL, MLLT3, NSMCE3
Column: gb-2011-12-4-r41-S8.XLS-Supplementary_Table_3-Unnamed_4
Caption: more sensitive than the original algorithm (Figure 4a; Supplementary Table S3 in Additional file **8**)  Additional file 8Supplementary Table S3: new peaks detected by arbitrated peel-off. Supplementary Table 3 compares the GISTIC results obtained using the standard peel-off algorithm with those obtained using arbitrated peel-off on 178 GBM samples  Click here for file

Paper: PMC3218867
